Paper: PMC10745721
Gene lists read by software from the paper's tables and supplementary files (Rummagene). Names were converted to human gene symbols, whatever the organism studied; row order is not kept.

Column: molecules-28-08116.nxml--NO
Caption: DH and DS samples were expressed as mg/mL raw drug equivalents. As shown in **Table 3**  Inhibitory effects (IC50 values) of different batches of DH (F1–F10) and DS (M1–M10) samples on xanthine oxidase. (mg/mL raw drug equivalents.)F1F2F3F4F5F6F7F8F9F10
Genes (8): F8, F7, F2, F3, F5, F9, F10, ATP5PF
